Paper: PMC12669767
Gene lists read by software from the paper's tables and supplementary files (Rummagene). Names were converted to human gene symbols, whatever the organism studied; row order is not kept.

Column: 44318_2025_608_MOESM1_ESM.pdf-1-Unnamed_1
Genes (6): NBR1, SLC7A5, TXNIP, CALCOCO2, MAP1LC3A, TAX1BP1

Column: 44318_2025_608_MOESM1_ESM.pdf-12-Gene
Genes (7): TXNIP, ARRDC3, SLC7A5, ARRDC2, ARRDC1, ARRDC4, RPLP0
